Paper: PMC10797729
Gene lists read by software from the paper's tables and supplementary files (Rummagene). Names were converted to human gene symbols, whatever the organism studied; row order is not kept.

Column: 12864_2024_9964_MOESM3_ESM.xlsx-High_ESS_genes_EXPR10-geneSymbol
Genes (1131): CA2, CMTM7, CRYM, SELL, AQP8, FNDC11, TRPM2, MSLN, BPIFC, FRZB, AMY2B, ADGRF1, WSCD2, REG3A, BEGAIN, CHST4, KCNIP2, MXRA8, DLK1, CTRC, DEFB4A, CNN1, NEIL3, RGS4, GRIK1, MGST1, LDLRAD2, UMODL1, MLIP, CELA3A, BCL2A1, CPHXL, LINC02798, CSRP3, CNR1, C11orf97, AMY1B, ERBB4, PLCH2, GARIN4, SGCZ, PSG1, C6, LOC107983989, ANXA8L1, KLK1, ADRA2C, THSD4, NHERF4, LOC102724197, P2RX2, FREY1, CCL21, SERPINF2, CYTIP, SRGN, GABRG2, E2F1, TACR1, CLEC2B, KRT39, TMEM266, NRN1L, PADI2, SLC35G5, MUC15, COL4A5, TRIM71, POU3F1, FOXF1, EDN2, GRM7, DRC11, MARCHF11, FAM177B, C20orf202, ANXA1, GABRB2, TRIM17, DRD1, COL6A3, CAV1, ARHGAP20, RUMY2, ERMN, ARHGDIG, TCL1B, ANK2, LRFN2, WDR72, CA10, DLX3, MMP7, SLC16A1, DAB2, DNAAF3, VSIG10L, TNF, SHISAL2B, SLC17A3, PMEPA1, TMPRSS11E, ISX, SERPINF1, S100A3, BHLHA15, TBC1D3H, REG1B, SLC38A5, OLIG1, RTL9, MECOM, CTRL, TMEM225, MMP28, INHA, E2F7, APOBEC1, TFPI2, MYOCD, FOXE1, TIMP4, SYCE1, TMPRSS6, CD5, MT1H, PRG4, APOD, CBS, PCDHGC4, HS3ST3B1, CHRNB3, GGTLC1, BUB1B, IRX2, SFRP2, TTR, LPAR3, LYPD1, MYH6, DCAF4L2, CELA2B, RET, C4B_2, PGA4, RTN4R, MT1A, RARG, SDS, CHL1, ATP2B2, SRRM5, CALCR, MEI1, AHSP, VIPR1, AKAP7, ANXA4, RHPN2, CRP, FUT3, CCL26, MYL9, GLRA1, IGSF3, SEMA3D, KIRREL3, AMELY, TPSB2, TMEM108, CTSH, IP6K3, LOC101059915, SRPX, CARD16, GIMAP7, COL26A1, ARX, IGSF11, SNTB1, ERICH3, FOLR1, CST2, ESM1, SLITRK6, KRT40, CHI3L1, ADAM29, MAFA, PDIA2, SLC2A14, CDCA7, CEACAM7, SLC5A4, FBP2, SLFN11, CDX2, ITGA10, FEV, TRIM55, FAM43A, HSPA12B, SPINK4, SEMA5B, GJB3, SPDEF, GUCA1C, GJA3, SPACA3, SUCNR1, PLEKHS1, IL1RN, ADCY7, CYP3A7, SLCO1B1, MESP2, PADI1, SSTR5, ASGR1, PYY, BATF, CTAGE6, SLC4A4, MRC1, CIROZ, ANKRD34C, DTX1, PLTP, CHODL, MYBL2, CDC42EP5, KRT6B, MYOZ1, PI3, PROB1, NTN5, FAM3D, TEX38, GDF10, ACAN, LOC100996701, ALDOB, LTBP1, CYP4X1, PALMD, CFTR, GABRA3, BRINP2, TAC1, H4C9, GPR61, TCHH, FLT3, ENHO, KCNQ4, HOXB3, FBXO24, FCER1G, SLC6A15, PTPRR, RARRES1, NRAP, KRT5, TMEM52, NXF2B, PRSS2, MAJIN, SULT2B1, PLPP7, ZCCHC24, WNT7A, CPA4, GPC3, OR2A2, DPEP1, SPAG6, MYB, C3orf80, PSG7, FAP, TFF1, CCRL2, SMOC2, ATP13A4, ADORA1, ERP27, LHFPL3, SPX, C3AR1, AZGP1, SCGB1D2, MDGA1, CPA3, TRIM63, PODXL, TTYH1, SNCB, TFAP2A, TNFSF11, FMO1, CST5, CHST15, SYCN, CEACAM4, GCG, GUCA2B, SYT12, LOC112268067, CDHR1, ZNF385D, LTA, TMPRSS13, PSG3, COL11A1, CACNG1, IL1B, RHEX, MYLK2, KCNK9, ACTN2, TFF2, GSTA1, RYR1, CHI3L2, MAPK15, HS3ST5, HSD17B2, AADAC, DRD5, WNT11, FSTL1, HPCA, TMEM171, JCHAIN, CXCL6, REG3G, EPX, ALB, CCDC89, AQP12A, PKP1, HSPB7, CFHR1, VGLL3, RUNX1, LOC107987423, GPR87, F10, CLVS2, WNT3A, SLC5A2, DOCK11, BRINP3, DYNLT5, EFEMP2, GPR119, AIF1L, SH3RF3, HABP2, PLA2G1B, COL4A1, SLCO2B1, NWD2, KLRK1, TUBB4A, RAG2, PLEKHG7, HSD3B1, PTF1A, TCF24, PIRT, CDSN, MUC16, ECSCR, STUM, MUC20, TMC6, CLPS, KIAA2012, IRS4, EYA2, SLC34A2, BAIAP2L2, FGFR2, ABHD16B, KCNJ16, SCGB3A1, F13A1, MUC4, RBM46, NTNG1, CRISP2, RGS16, SFRP4, HSD3B2, SLC6A19, ADGRG3, KCTD15, GAS1, IGFBP3, KCNH6, SERPINI2, CX3CL1, SERTM1, SLC2A2, ADRB1, FGF19, KCNQ2, AMBN, CRYGD, CEL, PRSS3, AFM, UBE2C, FBXO43, H3C11, SST, GRP, ANPEP, BCL2L14, SPINK13, PRR18, IGSF23, KLHL1, CALR3, IFITM10, MT2A, NKD2, BCL6B, EYA4, TMEM236, ESAM, IAPP, UNC5A, PRR5L, TP53TG3D, SLC6A14, SOX8, CXorf49B, KCNS1, OMG, TRABD2B, CRYBA2, KRT17, ITGB2, IL4, UBE2U, PLA2G2C, NGFR, SMIM38, GABRA1, KCNK5, SHISA2, CRH, GPR171, INS, MUC6, SYT1, HHATL, ADAMTS9, MAPT, HKDC1, GSC, EPHB6, STAC, SEMA3G, PALM3, MYPN, LRRN4, SAMSN1, ACSM4, RBP4, GLT1D1, GSTA3, SLC5A11, SERPINB2, CHRNA3, BTBD17, MAGEE2, TAFA5, FGD3, CXCL11, CAVIN2, KRT15, LAMP5, RFPL2, IL12A, LOXL4, PPP1R1B, IL22RA1, CAPN8, CITED4, DOK7, MUC12, UGT2B15, POU6F2, TGM1, NSG2, IKZF1, TAFA1, DRD2, ANO3, SLCO1A2, LAMA1, LRRC4C, DMBT1, PRKCG, CADM3, F2, NCF4, TRIB2, CXCL12, PCARE, CYRIA, SMTNL1, LRRC32, SHOX2, SPOCK3, SDR16C5, AQP1, GRAMD2A, LRFN5, RNASE1, DPP4, CCN2, CBLIF, FAM47A, SLC5A9, ADAM7, DEF6, CYP27B1, TBX2, ADAMTS18, ECEL1, TM6SF2, SMCO3, KCNT2, CRYAB, KIT, PCP4L1, PLEK, COL8A2, AMY2A, IQCJ-SCHIP1, TRPV6, DGAT2, EDAR, SFRP5, ATOH8, SGIP1, TRIM22, TFR2, CST1, CPA1, GALNT8, MSC, ADORA2A, SPRR2A, LOC105373397, ANGPTL2, VEGFC, ST6GALNAC2, GATA2, RILP, HTR3A, ANXA13, YIPF7, MYBPHL, SPHKAP, BRINP1, CAPN13, SNAI3, CYBB, ACSM1, SERPINB7, MUC1, MUC17, SLC35D3, C14orf39, MALL, FABP12, DUOXA1, TMEM132E, CELA3B, RBPJL, CH25H, MATN4, ANXA8, GPER1, ABCG2, TLL1, HROB, KCNF1, SPHK1, TGFB2, OPRPN, NXPH3, C8B, SPNS3, ROBO3, OTC, PSG8, KCNG1, FGF18, SLPI, GC, SAA2-SAA4, NR1H4, VSTM5, MFRP, PDZRN4, SULT1C2, SLC22A3, GNMT, STH, RAB27B, H2AC25, CCL15, KLHL41, HAO1, ANKRD30BL, DACH2, NOTCH2NLR, ITIH4, ALOX5AP, S1PR1, ATP8B3, CPB1, DHRS9, FUT6, REP15, TINAGL1, PSG9, SALL1, NDP, GJA4, GRPR, PROM1, SLC27A6, CSN3, ANXA10, TRIM29, LOC102724474, RHCG, LOC105374341, PPFIA2, VWA3B, BCAN, ANXA3, CASP5, KLHDC8A, TP53TG3F, KCNG3, ZG16B, OR4A5, LYVE1, PEX5L, MT1B, APOL5, KRT19, AMY1C, AGRN, BICC1, SERPINA5, MRGPRE, ADCYAP1, STC1, LRRC43, PKHD1, HCRTR1, CAPN6, IL13RA2, ALKAL2, FAM237A, SLC17A1, CACNA2D4, VNN1, GALNT4, ADAP1, CTXN1, NPPB, TRPC7, KRT6C, CXCL1, CYP2E1, SAMD9L, PPP1R14A, PNLDC1, CERS3, MXRA5, RFLNA, G6PC2, HEYL, TRPA1, GSDMB, WDR49, MMP14, VSIR, SLC39A5, HS3ST4, EOMES, IRX3, PIK3AP1, APCS, ANO4, SLIT2, UGT2A3, BNIP5, SYNDIG1, CPNE5, NMUR2, GNRH2, PDE4A, F7, LAPTM5, P2RX5, ADGRF4, ADAMTS10, RAD51AP2, AKR7A3, EMP1, OR4D5, APOBEC3C, ONECUT2, SPINK1, SFTPA2, KRT23, EPOP, PSCA, TMEM139, SLC22A16, PLEKHO2, ARHGAP8, CXCL17, CRACR2A, PSORS1C1, FRMD6, GFI1, RARRES2, ANK1, SPMIP5, KLRC2, ZNF469, IL10RA, CATSPERB, CTRB2, PDGFC, CCL2, UGT2B17, AKR1C2, GPHA2, FAM187A, GAS6, ALDH1A3, RBM24, ADGRB3, INSM2, C15orf62, BTK, FDXR, HOXB4, LOC102723996, ASF1B, SAMD11, PDGFRB, ARHGEF6, HS3ST2, EFHD1, ADGRG2, MYO7B, EGF, CEACAM6, CCK, ASB5, UPK1B, PRPH, RGS10, C1S, CNPY3-GNMT, IL33, SLC17A4, SLC24A3, SLITRK1, CES1, ANKRD33, CRHBP, TH, VEGFD, SERPING1, NIPAL4, MYH15, IRX5, GP2, LRRTM3, PDE2A, SPP1, TRPC6, TRIM54, LEFTY1, GUCA2A, ADGRF5, EDN1, GATA4, CCNO, CTRB1, H2AC21, LY6H, P2RX1, ANGPTL8, PTGER1, IGFN1, SLC16A5, RGS13, ALOX12B, FZD7, HOXA5, CSF2, PNLIPRP1, NOTCH3, BAAT, PGC, CYP3A4, HLA-DQB1, IL2RG, LEPR, RAB7B, VGLL1, S100A4, CYP2C18, FAM217A, CLDN2, STK32B, NRGN, MICAL2, DCDC2, CCL8, CRISP3, PRSS1, ANKRD2, CLDN10, SPRR1A, MEDAG, TNFAIP2, AQP12B, TRIM31, PLVAP, AIF1, REG1A, ALDH1A2, S100A9, SLC22A31, CLDN24, HSPB3, HMGCS2, BARX2, LGALS4, PLAAT5, GNAT3, SCNN1A, CD177, NDNF, AGTR1, CTNNA3, PLAT, APOH, PLPP2, MSMB, TPSAB1, LDHB, VNN2, CD164L2, FGFBP1, CLDN6, IRX1, ADAMTS5, SULF1, NUTM2F, APBB1IP, GHSR, TOX2, CRACD, PM20D1, RAB6C, MT1G, CCM2L, TPSD1, SFTPA1, SECTM1, CARTPT, CLRN3, PNOC, CYYR1, SCN5A, KCNC1, GABRE, ADGRG6, GIMAP2, PAQR4, ITGAX, CIT, SLC18A3, HPR, FGL1, OCA2, DOCK10, CLPSL2, SSTR4, GALNTL6, RPA4, FITM1, ITIH5, GPR149, LCN10, PNLIP, SMLR1, OXGR1, CBLN4, HAMP, SLFN12, PCDHB6, GPR35, SERPIND1, CENPA, COCH, DLL3, FERMT1, DTX4, ADGRD1, RFPL4AL1, TLDC2, OVOL1, ADGRG4, BCHE, HSPB2, CDC45, KRT81, PTCHD3, CPNE6, FCHO1, KIF23, GJB4, BUB1, TM4SF18, ZNF804A, ESRRB, RARB, S100A14, LOC102724183, IZUMO1, IFI27, HSF5, OLIG3, VCAM1, LRRD1, FIBIN, TGFB1I1, CDH6, SLC22A2, GPR62, SPOCD1, VWCE, CIMAP1C, CXCL5, RIMS4, MGAM2, FOLR3, EFS, FGA, HSPB6, PAMR1, SNAI2, SPAG17, KCNK7, DCC, TSPAN8, RERG, NXF3, GLI3, AQP10, PAX4, TSHZ3, GARIN1B, ADGRG5, GGT1, PXT1, FAM25G, FRMPD3, TNNI2, EVPL, CAPSL, ATP4A, GSTA2, MSH4, PPP3R2, BCAT1, FAM163A, ZCCHC12, LEFTY2, LAMA3, AGR3, KRT24, COL18A1, LGALS9C, INS-IGF2, TEX11, SEMA3F, CELA2A, CTSE, GAST, HLA-DRB4, SH2D2A, FHOD3, KRT83, CBX2, GPSM3, DYNLT4, GYPC, PIEZO2, NIBAN1, PENK, STMND1, ITM2A, FREM3, POPDC3, ADAM12, NRK, TGFA, ANO1, SCN7A, ENTPD8, SLC6A12, GZMB, SLC34A3, HLA-DRB3, RP1L1, CEBPA, SKA3, ACSM5, IL1A, AMY1A, CSMD3, HSD17B6, MYH7, FOXA1, NPY1R, FCRL5, PGGHG, AOC1, CD300A, CCNA1, CUZD1, DRC1, EPHX3, NCF2, CLPSL1, VTCN1, RPH3A, MT1M, BRS3, CCDC172, EXO1, GDPD3, DTL, SNCAIP, CPA2, PALD1, CD36, ZP1, GRIN2D, SP5, CSF3, KLK11, KIF19, MSX2, EPHA4, KRTAP4-11, PDGFD, TAS2R30, GABRP, PIGR, JCAD, PGLYRP4, INSRR, APCDD1L, A4GNT, RHBDF1, HNF1B, CAPN5, UNC5D, PTGFR, CYP17A1, ARHGEF15, KIRREL1, SYPL2, ANXA9, CCDC83, FGFR3, NKX6-3, KRTAP2-3, PPM1E, MMP26, KRTAP1-1, TEX29, IL34, HPGDS, SLC5A8, PCOLCE2, FZD9, IZUMO4, SVEP1, DOK5, CALB1, NT5C1A, CLDN14, PDLIM3, GLDC, SLC28A3, PNLIPRP2, ADA, SLC13A2, FNDC5, TAAR1, USP26, PABPC4L, APOA2, SLC26A3, ALAS2, PTPRT, NDC80, CD69, HHLA2

Column: 12864_2024_9964_MOESM3_ESM.xlsx-High_ESS_genes_EXPR100-geneSymbol
Genes (732): GSDMB, ALKAL2, UNC5D, DNAAF3, MSMB, AADAC, DACH2, AMY1C, EDN1, RGS13, CLPS, MT1A, RET, SLC5A4, HLA-DQB1, MYOZ1, COL4A5, ADORA2A, ITIH4, PPFIA2, CYP4X1, IL1B, CIROZ, MLIP, IGSF3, PPP1R1B, POU3F1, SLFN11, AMY2A, UGT2B15, CDSN, ARHGDIG, KIF19, COL26A1, FAM177B, TM4SF18, GRIK1, FGA, TNFAIP2, LCN10, BCHE, SLC24A3, CEACAM7, ADAMTS5, CELA2A, IL33, COL18A1, EMP1, SERTM1, CRYBA2, GJA4, EGF, NKD2, SNTB1, CXCL6, IGSF11, EPHA4, NPY1R, ATP4A, CRYAB, BCL2L14, GJB3, C1S, CRACD, ANK1, CYYR1, GJA3, REG3A, TRPV6, PLAT, GPR87, CXCL17, KRT19, SLC5A8, ANKRD34C, VNN2, MT2A, CPA3, ARHGAP8, ADGRF1, PKHD1, SLC17A1, ACSM4, FOLR1, KIT, CX3CL1, SCN7A, P2RX1, FRMD6, MYL9, CLEC2B, PDGFD, CMTM7, PNLIPRP1, UPK1B, RBM24, DEF6, SALL1, SNCAIP, MAPT, PRR5L, GRAMD2A, TRIM31, TMEM236, PDGFC, SLC28A3, LOXL4, ALDH1A3, CA10, SLC27A6, ADORA1, PRG4, TRIM55, REG1B, AMY2B, ATOH8, PSG8, AKR1C2, KRT40, CPB1, SPHKAP, UNC5A, DOK5, HS3ST3B1, GAS6, SERPINB2, INS-IGF2, FEV, CAPN8, SERPIND1, CELA3A, CYRIA, TSPAN8, GAST, GPR119, SVEP1, OCA2, CELA2B, IL22RA1, HEYL, ABHD16B, LDLRAD2, SLIT2, BPIFC, APCS, CRYGD, GNMT, SERPINI2, PRSS3, HLA-DRB3, ANXA13, CHST15, CDX2, IRX3, CALCR, RARG, S100A14, GHSR, CH25H, LTBP1, MYBPHL, VTCN1, PDE2A, VIPR1, PNLDC1, FLT3, KIRREL3, CRACR2A, MGST1, KCNT2, CD300A, LAPTM5, HABP2, BAIAP2L2, ROBO3, TMC6, IL13RA2, SLC6A14, VNN1, GPHA2, MMP14, ALDOB, KLHL41, AGR3, ADAMTS18, LEFTY1, GIMAP2, TGFB1I1, MMP7, IGSF23, GPR171, CRISP3, TH, RHCG, PLCH2, PEX5L, FMO1, MALL, S1PR1, ERBB4, DPP4, ANXA10, PIK3AP1, RERG, NDP, SMOC2, SLC4A4, SAMD9L, GABRA3, THSD4, CAPSL, ADGRD1, SLC2A14, SPINK1, SYPL2, MECOM, ST6GALNAC2, SLFN12, ALDH1A2, KLRK1, CLDN14, APCDD1L, MUC20, KCNG3, AQP12A, CAVIN2, SLC2A2, PLEKHS1, SFTPA2, RGS10, NCF2, ZP1, CD5, CIT, TMEM171, TRIM54, INS, ERP27, RTN4R, CCL21, AZGP1, ECEL1, CA2, MUC1, PYY, ABCG2, KCNK5, CHRNA3, GLDC, CCRL2, RAB27B, AOC1, SHISA2, VGLL1, G6PC2, PNLIPRP2, SYCN, ITGAX, MUC15, TGM1, KRT6B, SCN5A, ZNF385D, TRPA1, NOTCH2NLR, ATP13A4, RGS16, SERPINA5, CDCA7, PLTP, SCNN1A, VSIR, DCDC2, WNT7A, GYPC, DGAT2, GABRB2, LYPD1, CATSPERB, C6, HPCA, C4B_2, CXCL1, CCNO, KCNQ4, ANO1, ZG16B, BRS3, TRIM22, NR1H4, CLDN2, RHPN2, CAPN6, MT1M, ASGR1, PALMD, SULT2B1, EFEMP2, CHI3L2, PRR18, KIRREL1, LEPR, HAO1, CYP27B1, HAMP, HLA-DRB4, EPHB6, FUT6, RILP, TPSB2, UGT2A3, SYNDIG1, LRRC4C, VEGFC, POPDC3, ANXA8, SST, FHOD3, ADGRB3, PGGHG, SRGN, LDHB, SAMSN1, PGC, MUC16, TNNI2, PRSS1, TP53TG3D, GLRA1, ITM2A, RBP4, ITIH5, EYA2, TTYH1, F10, TUBB4A, CSF2, TAC1, COL4A1, VCAM1, CDH6, HSD17B2, KCNG1, CPA1, ENHO, PADI2, PODXL, MYH7, KCNH6, WDR49, SFRP5, PDIA2, RGS4, PSORS1C1, GRM7, PRPH, NRK, ADRB1, FGFR2, RNASE1, LRRN4, ADCYAP1, INHA, IL1RN, FAM3D, CBS, IFI27, H2AC25, NOTCH3, GRPR, KCNC1, SDS, S100A3, REG3G, FAM43A, TMEM108, CAV1, IRX2, DTX4, RFPL2, CTRB2, SLC5A9, FRMPD3, PNLIP, KIF23, CRP, STC1, HHLA2, AIF1L, HSPB7, LRFN5, JCAD, KCTD15, PLEKHO2, ADGRF4, RHBDF1, SH3RF3, ADAP1, SLC39A5, NIBAN1, BUB1, APBB1IP, IGFBP3, CARD16, RHEX, TCF24, NKX6-3, SGCZ, CTRL, CLPSL1, SUCNR1, DAB2, WDR72, VSIG10L, MGAM2, PLA2G1B, ESM1, ADAMTS9, ARX, IFITM10, ITGA10, CASP5, GLI3, MT1B, PTCHD3, KLHL1, SECTM1, HTR3A, CYP2C18, NTNG1, TLL1, LPAR3, APOH, BEGAIN, CRYM, GABRG2, PALM3, NCF4, PIGR, P2RX5, GATA4, TRABD2B, MRC1, CUZD1, ONECUT2, CTRB1, SNAI2, RARRES2, SERPINB7, CPA4, CCN2, FNDC5, GABRA1, SULF1, KLHDC8A, PIEZO2, CEACAM6, IKZF1, FSTL1, WSCD2, CES1, BARX2, MUC6, MSC, CTSE, MAFA, DMBT1, AQP8, IL12A, ZCCHC24, CPA2, GFI1, TPSAB1, PM20D1, SPX, TAFA5, FDXR, FGL1, CXCL12, AKAP7, FAM187A, GPER1, KCNJ16, F13A1, SGIP1, AQP12B, ADAMTS10, TFF1, SLC16A5, SPINK4, DRC11, SYT12, IRX1, LRFN2, MT1G, DCC, ADGRG5, RARB, CRHBP, CIMAP1C, HMGCS2, IL10RA, SPHK1, SLITRK6, ANXA4, SLPI, IL1A, APOD, SMIM38, AGRN, TNF, CHST4, TFPI2, PALD1, TINAGL1, S100A4, LAMA1, ADGRG6, EPOP, NDNF, CLDN6, EPHX3, KCNQ2, CYP2E1, ERICH3, PI3, HHATL, TAAR1, SLCO1A2, BATF, CELA3B, FGFR3, GP2, NGFR, CXCL5, PSG9, GPC3, SPRR2A, PDE4A, DLL3, FUT3, RARRES1, C3orf80, CEL, LGALS4, SPAG17, ANK2, STK32B, SPAG6, KLK1, SDR16C5, GLT1D1, SLC22A3, SLC38A5, COL6A3, GC, PRKCG, CSF3, ANO3, S100A9, TRPM2, F7, RAB7B, PROM1, GUCA2A, IL34, LY6H, KIAA2012, RPH3A, SYT1, UGT2B17, SULT1C2, CCL2, DHRS9, CHL1, KCNS1, DLK1, SLC16A1, KLK11, AKR7A3, CITED4, ASF1B, SLC34A2, FGFBP1, FIBIN, TTR, CAPN13, SERPING1, OXGR1, KRTAP2-3, ALB, GALNT4, CTNNA3, EYA4, SLC35D3, PLPP2, ANXA3, HOXB3, HNF1B, GABRE, ANGPTL2, MT1H, SNCB, SAMD11, TEX11, ADRA2C, ADCY7, ANXA9, CTRC, SLC17A4, ARHGEF6, PDZRN4, PLAAT5, KRT23, SHISAL2B, MYBL2, GABRP, BCAT1, FERMT1, CBLN4, CCDC89, ADAM12, DUOXA1, PAMR1, EFHD1, TMPRSS13, ALOX5AP, MYO7B, DOCK11, GGT1, ERMN, PTF1A, PDLIM3, PMEPA1, SLCO2B1, BAAT, H3C11, KRT17, TM6SF2, HKDC1, APOBEC3C, IAPP, HPGDS, PAQR4, DTX1, TNFSF11, FCER1G, SLC6A19, UBE2U, SFTPA1, GARIN4, CAPN5, AQP1, AGTR1, PENK, RBPJL, OVOL1, CRH, LAMA3, ESAM, VGLL3, CFTR, BNIP5, EVPL, DPEP1, SEMA3D, BUB1B, PPM1E, COCH, SPOCK3, LOC107987423, GPR35, CHI3L1, DRD2, SLITRK1, REG1A, BRINP1, LOC105374341, DOK7, KRT81, TSHZ3, TMEM52, ANKRD33, TRIB2, OLIG1, ACSM1, BICC1, DOCK10, NSG2, FAM163A, MXRA5, ENTPD8, KRT15, CALB1, TMEM139, CEBPA, GCG, ANXA1, TMPRSS6, CLDN10, HROB, EDN2, GSTA1, SERPINF1, LRRTM3, FGD3, PPP1R14A, POU6F2, CHODL, GATA2, PTPRT, CTSH, FOXA1, ANPEP, TGFB2, GSTA2, FAP, ADGRG2, PRSS2, CYP3A4, FRZB, GAS1, MMP28, BRINP3, CD36, ADGRF5, RUNX1, TRIM29, TGFA, SPP1, PSG3, ADA

Column: 12864_2024_9964_MOESM4_ESM.xlsx-CellMarkerDB-Symbol
Genes (318): SPINK1, MBOAT2, AKR1C1, HMGB2, DLK1, IAPP, ERBB4, VGF, ANPEP, ECE2, SLC43A2, LOXL4, CEL, TPST2, ARRDC4, GPSM1, HTR1F, TRIB2, CASR, KLHDC8A, AQP8, ITPK1, ARX, WSCD2, HPS1, REG3A, CPA1, STARD3, GRIA3, SETD2, TMEM97, HAMP, PGR, FGF12, RARRES2, POPDC3, NTPCR, GNAS, CELA2A, CYP2U1, CTRC, SNU13, TTC39A, FAP, PDLIM4, DUOX2, CA12, SLC38A4, PSIP1, REG1A, AKAIN1, IGF2, SIX3, CADM1, VAT1L, DPEP1, SLC39A5, MRC1, LCORL, CYYR1, CELA3A, ALCAM, SLF2, SREK1, RGS2, CTRL, GBA1, DUOXA2, FGL1, SERPINA4, MRAP2, ERP27, GCG, ERO1B, ALB, ELOVL4, KCTD14, GSTA2, NAA20, TBC1D30, CBS, CGRRF1, CNTN4, NFKBIA, KPNA6, SLC25A37, MXRA7, RNF130, CAMK2G, PRSS1, SEMA5A, OGT, TM4SF4, PTGR1, KLK1, AKR1C2, RSAD2, PRG4, TIFA, APLP2, PRSS2, CRYBA2, MAFA, PDZK1, KLHL41, BCAT1, SYCN, PLCE1, HIGD1A, INS, ASXL3, GPR119, SOD2, C4B, SIX2, CXCL17, GYG1, UQCC1, ASPH, PDE4DIP, SLC38A5, FEV, SMIM24, CTSV, MAFB, PCSK1, TBCC, PFKFB2, KCNMA1, EGFL7, PDIA2, PTPN2, ZNF776, UBQLN1, CSDE1, GADD45G, GCC1, IRX2, SLC9D1, CDKN1C, OXLD1, ELL2, EHF, REG1B, SMARCA1, YBX3, BHLHE41, G6PC2, PNLIPRP1, AMY2B, IL32, EDARADD, ADORA2A, SALL2, YIPF2, AADAC, NECAB1, SPOCK3, TENT5A, GLS, CUZD1, RRAGB, FFAR1, SMAD9, FRZB, SORT1, AZGP1, CELA3B, ALOX5, RFX6, WNT4, CERCAM, PPIF, HNRNPA3, PLOD2, GALNT7, AKR1C3, RASA4, LRATD1, SLC30A8, EFCAB14, GPT2, CLU, ROBO2, ETFDH, PLTP, MUC1, TMPRSS2, CDS2, AKR7A3, SIAH1, TSPAN1, ENTPD3, SYT13, PNLIP, LEPR, PDX1, F10, RNASE1, BMP5, PALLD, MTSS1, SERPINI2, POU3F1, MAT1A, TGFBR3, ISL1, METTL25B, REG3G, CAPN13, RAPH1, MYBPHL, AMY2A, GSTA1, HMGB3, ABHD18, FAM110B, C21orf58, PTGER3, ALDOB, WDR37, GREM1, PNISR, UGDH, EPHX2, NMRK1, RAB3C, SCD5, CLPS, CPB1, TFCP2L1, CTRB2, PLAAT3, CD36, NPTX2, SPATC1L, LYZ, AKR1B10, PLA2G1B, PIR, PNLIPRP2, SLC43A1, GC, RGS16, LRRTM3, FAM76A, CIROZ, SRD5A1, ADCYAP1, NUPR1, MCOLN3, TPD52L1, BAZ2B, NIBAN1, TDRP, RBP4, ATP2A3, ATL2, SLC25A34, TTR, ATG7, PMM1, SDC4, SUSD4, CDH18, CTRB1, BSCL2, RASA4B, FAM222A, GP2, SGK1, COXFA4L3, SGK3, RASGRF1, FSTL5, LGALS2, SORL1, HSPD1, NKX6-1, LGMN, MLLT11, GPM6A, DPP4, EFHD2, GNL3, APCDD1L, SGCZ, ZDHHC9, HSD17B14, PRSS3, SFTPA1, SRBD1, ETV1, EPG5, PRKCE, PIK3IP1, SOCS2, SGCB, CPA2, MGST1, TMEM236, FADS2, PIGV, GABRG2, TMEM37, GUSB, PSAT1, TERF2IP, ELMO1, ZNF441, FXYD5, ABI2, C11orf24, KL, ENPP4, CD72, AP3B1, CDK5R1

Column: 12864_2024_9964_MOESM4_ESM.xlsx-PangloDB-Acinar_Cells
Genes (121): CEACAM6, FUT6, SERPINA3, CLRN3, NR1H4, PNLIPRP1, CPB1, REG1B, GUCA2B, SERPINA4, INS, CFTR, SERPINA1, AADAC, LGALS2, GDF15, MEP1A, RNASE1, CPA2, UBD, CELA1, REG1A, OLFM4, CPA1, TMPRSS2, HGD, CELA3B, SLC39A5, CASR, PRSS3, AGR3, GIPC2, CYP2C18, GSTA2, DUOX2, FAM3D, FUT3, KCNK16, SLC5A1, DEFB1, TSPAN8, GSTA1, CTSE, TRIM31, UCN3, A1CF, PDZK1IP1, RBPJL, RARRES2, TFF3, CEL, SLC2A2, REG3G, GPX2, ACE2, PRSS1, MS4A8, MOGAT2, CLDN2, GUCA2A, AMY2B, RNF186, REG3A, SPINK1, FAM3B, OTC, ZG16, SLC13A2, DUOXA2, KLK1, CEACAM7, APOBEC1, NR0B2, PPP1R14D, ADH1C, MUC13, PNLIP, ELF3, ALDOB, ANXA4, PIGR, CTRB1, UGT2A3, TM4SF4, CLPS, AKR1C3, PNLIPRP2, OR2I1, PRR15L, LYZ, PHGR1, CFB, MUC17, NHERF4, TRIM15, CXCL17, HNF1A, HMGCS2, MUC1, ANGPTL4, SLC44A4, GCG, CELA2A, GC, PLA2G1B, ANPEP, LGALS4, CTRB2, SYCN, HNF4A, TM4SF5, AQP12A, EPS8L3, CELA3A, LCN2, FABP1, CTRC, PTF1A, PRSS2, GJB1, SLC17A4

Column: 12864_2024_9964_MOESM4_ESM.xlsx-PangloDB-Alpha_Cells
Genes (135): KLHL41, SYT13, GPR148, PYY, GCG, ARX, KIF12, STMN2, ASXL3, PCSK1, MAFB, RAI2, SCGB2A1, DNALI1, SORBS2, GPR119, SYT7, AGT, PLPPR4, MAGEL2, TMEM196, CHGA, SEMA6D, POU3F4, TRIM2, SCG5, CACNA2D1, RAMP2, DEPP1, PCDHB4, NKX2-2, GRIA3, NEUROD1, DPP4, MAGI1, CAMK2N1, PDZRN3, IRX2, LOXL4, CRYBA2, CELF3, TMEM98, FEV, CFC1, TM6SF2, F10, NOL4, PKDCC, HMGCLL1, ABCC8, PTPRD, INS, KCNIP1, FNDC4, KCNT2, MAPK10, GC, PLEKHA6, IRX1, ADCYAP1, SYT4, SST, UCN3, PGR, SOWAHA, PRRG2, NKX6-1, CADPS, PAX6, SLC38A5, GPC6, TMEM47, PROX1, TM4SF4, TCEAL7, SLC30A8, SH3GL2, UCP2, ID4, PTPRT, KCNB2, NFASC, RCAN2, SCGN, PCSK2, RGS7BP, CPE, RGS4, FXYD5, CSRNP3, SSTR1, RFX6, SHC2, SMIM24, CHGB, LDB2, DDAH1, ALDH1A1, EDIL3, RUNX1T1, TOX3, FAM13C, SNAP25, KCNK16, TSPAN7, RAB3C, PLCE1, CNTN4, FRZB, FGF14, IGFBP5, PLPPR1, ACTL6B, USH1C, PEMT, SCG2, GLS, C1QTNF5, MAP6, CNGA3, TTR, PCDH17, RESP18, SMARCA1, DUSP26, PHYHIPL, RAPGEF4, ST8SIA3, FAP, INSM1, TMEM179, RIMBP2, PTGER3, CNTN3, GLP1R

Column: 12864_2024_9964_MOESM4_ESM.xlsx-PangloDB-Beta_Cells
Genes (144): TCEAL5, ISL1, CADM2, SIX2, HMGCLL1, PFKFB2, CAMK2B, ELAVL4, SCN3B, WSCD2, ADCYAP1, CD40, SMAD9, NKX2-2, EZH1, ASTN1, NOVA2, SYT4, PCDH17, SNAP25, ABCC8, LRRTM1, INS, SIX3, MAP6, PROX1, RIMS1, RIMBP2, LY6H, ADGRB3, CFC1, PAK5, PAK3, SCGN, SVOP, UNC5D, CELF3, AMER3, ERO1B, SLC8A2, KCNK16, CTNND2, SLC2A2, ADGRA1, CDH22, CSRNP3, PLPPR1, KCNIP1, PDX1, CASR, CLVS2, CNTN1, DUSP26, GJD2, CHGB, FXYD2, DLK1, SLC17A6, ACTL6B, MAFB, ELAVL3, PHYHIPL, KCNB2, MAFA, RAPGEF4, TMEM179, IAPP, PCP4, RBFOX1, IGSF21, PAX6, NEUROD1, UNC79, KIF1A, NPY, SCGB2A1, TMEM196, SERTM1, KCNC1, BMP5, LMX1A, SEZ6L, RAB3C, MAPK4, ROBO2, PTPRT, HAMP, SCG3, LSAMP, NPTX2, PCSK1, PAX4, NOL4, SLC30A8, NKX6-2, SYP, NRXN1, CHGA, RIPPLY2, PIR, SHISA6, EDARADD, CNTN4, STMN2, STXBP5, ST8SIA3, FFAR2, MAPK10, CACNA1B, ASXL3, DPP6, GABRB3, SNAP91, NTRK1, CXXC4, CPLX2, SYT13, TCEAL2, SH3GL2, CELF4, GRIA2, UBE2QL1, INSM1, GRIA4, FGF12, PCSK2, HOPX, VSTM2A, SULT4A1, CADPS, RGS16, SST, EFNA5, NKX6-1, JPH3, TGFBR3, CA10, GAD2, NOVA1, GCGR, LRRC4C, IGF2, NFASC, G6PC2

Column: 12864_2024_9964_MOESM4_ESM.xlsx-PangloDB-Delta_Cells
Genes (129): KRT222, CADPS, ATP1B1, GJB1, SLC6A1, ISL1, GABRG2, SSTR1, MAPK4, HMGCLL1, CPLX2, FAM13C, KALRN, INS, PPARGC1A, SYT7, SNAP91, RXRG, TMEM179, LRRTM1, PRG4, RFX6, CASR, BCHE, BHLHE41, KCNK16, SHC2, ASTN1, PDX1, SOWAHA, PCSK9, SEMA6D, CDH22, GHSR, CHGA, MAOB, ETV1, RAB3C, STMN2, MAPK10, MS4A8, ELAVL4, RIMBP2, POU3F1, CELF3, PROX1, LEPR, PCDH17, PHYHIPL, RBP1, SORBS1, NFASC, FXYD2, TCEAL5, EHF, PLEKHA6, NOL4, TMEM196, LCORL, SHISA6, RCAN2, SLC17A6, SCGN, GCG, MAP6, CBLN1, ST8SIA3, NRXN1, SST, SNAP25, AGT, ABCC8, PCSK1, PPP1R1A, FRZB, PLPPR4, UNC5D, SYT13, DUSP26, ADGRA1, CSRNP3, GAD2, SPARCL1, INSM1, EDN3, RESP18, TRIM2, PCSK2, UCP2, ASIC2, USH1C, PTPRT, PLPPR1, CNTN1, VSTM2A, GRIA3, RGS7BP, GRIA2, SORBS2, UNC5B, TOX3, PAX4, ASXL3, PTPRD, LY6H, CPE, BAIAP3, SYT4, RAPGEF4, IAPP, RBP4, TSPAN7, DACT2, KCNIP1, CHGB, CFC1, HHEX, ADCYAP1, FFAR4, KCNB2, KCNT2, NPTX2, FAM149A, SCG2, ACTL6B, IGSF21, GABRB3, CNTN4, TTR

Column: 12864_2024_9964_MOESM4_ESM.xlsx-PangloDB-Ductal_Cells
Genes (128): DSP, ARHGEF16, HNF1B, ANXA4, CYP2C18, BTC, UBD, KRT19, CLDN4, CLDN10, MMP7, B3GNT3, TFF1, IRF6, PERP, CBLC, TINAGL1, GDF15, TMEM125, SERPINA3, S100A14, SOWAHB, SLC44A4, SDC1, MYH14, KRT7, GRB7, LAMA3, DCDC2, MYO5B, WFDC2, SDC4, TFF2, EFNA1, CLDN3, PKP3, FXYD3, ANO1, PRSS8, ITGB6, LAMB3, RAB17, SAA1, VTCN1, S100A16, RIPK4, AADAC, PRR15, TSPAN1, ONECUT1, KRT20, TRIM29, SLC3A1, SERPINA5, PDX1, GPRC5C, S100A10, C3, ACE2, RNF128, EPCAM, ADH1C, ELF3, TMEM61, TMPRSS2, KIF12, AGR2, RHOD, TACSTD2, HMGCS2, GOLT1A, AKR1B10, MLPH, AGR3, PIGR, TSPAN8, TMEM184A, EPS8L2, SCNN1A, KRT8, TMEM37, EPS8L3, AMBP, MAL2, MUC13, ATP8B1, IL22RA1, GSTA1, CDH1, SPP1, DEFB1, LGALS4, SERPING1, CFB, FOXQ1, AKR1C3, MISP, PRR15L, KRT18, AZGP1, GPX2, CCL2, GPR39, EHF, AQP1, ALDH1A3, PDLIM3, MUC1, GJB1, SLC44A3, PRSS22, TM4SF4, CLDN7, SERINC2, LAD1, LAMC2, TFF3, CFTR, TRIM31, CLDN1, ERBB3, CXCL2, SLPI, CTSH, HHEX, UGT1A6, TM4SF1, CLDN2

Column: 12864_2024_9964_MOESM4_ESM.xlsx-Herrera-Herrera_Alpha_ID
Genes (98): SLC7A8, ARFGEF3, TMEM236, PLCE1, ALDH1A1, KCTD12, CHGB, TM4SF4, SMIM24, SSTR2, KCNJ6, SLC38A4, BSCL2, LRPAP1, SPINT2, CRYBA2, CYSTM1, TTR, SCG5, PEMT, BEX1, FKBP2, CPLX2, ARRDC4, B2M, FXYD5, SERPINA1, CNTN1, MPC2, COX8A, NENF, PTPRN, SSX2IP, FXYD3, IRX2, SERPINE2, ATP5F1E, SCG2, TUBA1B, HMGB3, GC, SLC29A4, QDPR, F10, GCG, RNASEK, COTL1, SEZ6L2, RAB3B, RGS4, CD99, TUSC3, SLC7A2, PAPPA2, CAMK2G, TMEM176B, FEV, HIGD1A, CPE, CD99L2, PCSK2, PDK4, TMEM176A, APLP1, BEX3, FAP, FABP5, GCH1, ELL2, KLHL41, MRC1, MUC13, DPP4, DEPP1, PTPRN2, VGF, ENPP2, PAX6, GLS, CFC1B, HLA-E, LOXL4, QPCT, HLA-A, NAA20, PDE3B, CFC1, GPX3, HS3ST3B1, PALLD, EMC10, FXYD6, ELAPOR1, CLU, MAFB, MOB1B, SLC22A17, CHGA

Column: 12864_2024_9964_MOESM4_ESM.xlsx-Herrera-Herrera_Beta_ID
Genes (98): DHRS2, DNAJB9, ENTPD3, ABCC8, ALCAM, ELMO1, INS, ATP2A3, EIF4A2, SLC30A8, OTULINL, SORL1, SURF4, ATP6V1A, PRUNE2, IGF2, PFKFB2, CADM1, G3BP1, SUSD4, SERINC1, TGFBR3, SCD, MT-CO1, INS-IGF2, G6PC2, RPL3, TPM3, PLCXD3, GSN, SCD5, NKX6-1, PFN2, CASR, C14orf132, BMP5, C1QL1, TIMP2, MT-ATP6, TMEM150C, IAPP, NTPCR, NPTX2, MXRA7, PLCB4, PEBP1, HADH, MT-CO3, SRPRB, TSPAN1, FXYD2, ARL6IP5, SCG3, STX1A, MAFA, SHISAL2B, WSCD2, SYT13, SCGN, IGF1R, ADCYAP1, MAP1B, EDARADD, ROBO2, ENO2, ELAVL4, SIPA1L2, MT-ND4, ETNK1, PDX1, CDKN1C, PTEN, DHRS7, PCSK1, CNP, MGAT4A, ITPR3, UCHL1, GAD2, TMOD1, PLEKHA6, ERO1B, TSPYL1, TSPAN13, ENO1, RPS3, RRAGD, WARS1, TBC1D24, RAP1GAP2, DLK1, GLIS3, SYNE2, HSP90AB1, PRSS23, RBP4, CIROZ, SLC6A6

Column: 12864_2024_9964_MOESM4_ESM.xlsx-Herrera-Herrera_Delta_ID
Genes (35): GABRB3, PCLO, RGS2, BEX1, NDRG4, PCSK1, LRFN5, SEC11C, HHEX, PSIP1, HADH, DHRS2, MS4A8, FRZB, BAIAP3, AQP3, NLRP1, SST, MAP1B, BCHE, PCP4, RBP4, LEPR, AKAP12, DPYSL3, CASR, TPD52, TPPP3, SORL1, UCHL1, BEX4, IDS, DIRAS3, GAD2, PRG4
